Paper: PMC6382901
Gene lists read by software from the paper's tables and supplementary files (Rummagene). Names were converted to human gene symbols, whatever the organism studied; row order is not kept.

Column: AJC-21-39.nxml--Unnamed_0
Caption: in AVO and controls [0.95 (0.37–1.84) vs. 2.40 (1.33–3.09) and 0.96 (0.38–9.6), FC, p=0.044, **Table 2**]  Gene expression of the hearts with AVO+Mo at 1 and 3 days compared with AVOHIFIaiNOSE-selectinANPBNPVEGFaMMP9YKL-40TGFβ
Genes (5): MMP9 NPPA NPPB SELE CHI3L1
